Paper: PMC7301559
Gene lists read by software from the paper's tables and supplementary files (Rummagene). Names were converted to human gene symbols, whatever the organism studied; row order is not kept.

Column: 13040_2020_216_MOESM3_ESM.csv--Unnamed_0
Caption: gene component. We projected the associated components onto Bayesian networks (BNs) constructed from GTEx [**3**]  Additional file 3
Genes (194): RBM22 OBSCN GSDMB RPL37 UBA7 IL27 CISD1 CYLD S100A9 SH2B1 RERGL TNFSF15 TRAIP NDFIP1 NPIPB9 C6orf47 IGSF9 TRPM2 CDC37 MST1 ENTREP3 P4HA3 NUPR1 FBXW5 RIT1 PLCXD3 PTGER4 FUT2 SLC1A1 SEC16A GPSM3 BRD7 LAT UBE2L3 RAD50 RGS19 LNPEP IL18RAP CKMT2 CCDC116 SRL PKLR CARD6 SULT1A2 TUFM STAT3 APOBR DDX39B FNIP1 NKX2-3 PGAP3 C3 SNORC SLPI FCER1G CARD9 SCG3 FADS1 RBM20 TEK CFI INPP5E FAM110D TMEM182 C4B GBA1 EIF3C INKA1 ENTR1 IRF1 C3orf18 PDLIM3 SLC22A5 PMPCA PRDM16 RNF123 HCN3 MTMR7 THBS3 SBK1 GPX1 RTEL1 CARD11 IL18R1 ZNF300 CHSY3 ORM1 CDSN CCDC183 MAMSTR CDC42SE2 CLN3 SULT1A1 TENT4B LST1 PALM INSYN1 WDR6 STMN3 SGF29 HRC COX15 ACTA1 RBBP8NL SAG APEH PDLIM4 AIRE ZGPAT TNXB IL33R AAGAB EPCAM RNASET2 STOX2 CIMIP2A MICB PFKFB4 RBPMS NAGLU IL5 MAP3K9 MST1R LCN10 NDUFAF3 DDAH2 RBM6 EPOR TUBB ADAM15 CDC34 SLIT3 CLIC1 EIF3CL LY6G5C CADM2 TYK2 HSPB8 NKD1 NOD2 RAP1GAP ATP2A1 CPNE4 RAI14 ANO1 LDB3 ERAP2 NCKIPSD CAMKV ZNF423 NPIPB7 IER3 NID2 IP6K2 TTC33 IRGM ADO P4HA2 ARFRP1 HLA-DQB2 PRKAA1 SNX20 ATXN2L IL13 GMEB2 PROM2 SLC22A4 IL33 C1orf141 SMAD3 GPSM1 HLA-DOB ALPK3 DAG1 MICA CDHR4 USP19 SLC6A1 DIS3L2 MAP1B CREM SPNS2 C8G SF3B1 NFATC2IP WNK4 C3orf62 NPIPB6 ATG16L1 DYNLT5 SIGLEC10 IL12RB2 GPX4 OVGP1

Column: 13040_2020_216_MOESM2_ESM.csv--Unnamed_0
Caption: (RA) respectively. The full list of significant gene targets is provided in Supplementary Tables **2**  Additional file 2
Genes (281): ACADSB BTNL2 F13B C1orf53 CALML3 HLA-DQA1 DSP TMEM97 FASN IRX2 MPIG6B NRXN1 TMEM229B PPT2 SREBF1 C3AR1 HLA-DPA1 TNF MYOM1 SFTA2 KCNH8 LSAMP PIGH FAM89A CCL22 NOTCH4 LY6G6F HLA-DQA2 RND3 PRXL2A HEPACAM NMRK2 SCN7A TNFAIP3 LHX9 PLAAT5 CRB1 HRH2 ZFP36 GULP1 CALB2 ATP6V0E2 STMN2 KHDRBS3 ABCF1 MRPS18B C6orf47 LTB BOK TYRO3 ALDH3B2 NPM2 ATE1 APOC1 PACSIN1 RASGEF1C PC DCXR TEK DXO HLA-DMA PLEKHA1 CDKN1A H2AC6 BTBD16 RBM47 NSMCE4A PRRC2A HLA-DRB1 FGA RDH5 PTPRF ZFP57 AGPAT1 LSM2 HLA-B ABCC9 COL26A1 CYP21A2 ALPK3 EHMT2 SPACDR ZBED8L CSNK2B PLEKHH1 MYL2 SLC5A1 LST1 CFB KLHDC8A SPDYE3 LAMTOR4 C1QA HLA-DQB2 DMBT1 APOM TNFRSF10A SNTG1 HLA-DQB1 HTRA1 MICA TACC2 VAMP8 WHR1 STK39 TBC1D23 DENND1B POLDIP2 HSPA1B SHC3 SCN3A CSF2RB TNS2 DBNDD2 C3 CSF3R ZCWPW1 CCHCR1 PRKCZ NELFE HEXD LRRN4 DDR1 FLOT1 MAP7 AGER GNA15 MYH7 GPR108 ARMS2 SPTLC3 BAG6 TFR2 RCAN2 SACK1F ACTN2 MYO18B ASPM CACNG2 MT-ND5 ZBTB12 VPS52 C4B CAMSAP3 TYROBP KCNT2 ABHD16A NLRC5 NCR3 SEC14L2 CFH RELB MOG PBX2 PLA2G12A C6orf136 VMA12 SKIC2 CADM2 NFKBIL1 ARHGEF15 SORT1 VARS2 GALNT15 FOS BTG2 CLIC1 VWA7 POU5F1 MUC21 CKM CHSY3 TSC22D4 NEK7 PCIF1 PKHD1L1 TTN CETP ASPNAT MICB C10orf88 KLHL41 TCF19 GPSM3 PLVAP NYAP1 RNF5 EPS8L1 CUZD1 CFI STAG3 FAAP100 DENND1C CFHR1 MT-ND6 LAD1 PILRA TNNC1 OSMR CASP6 C2 CPLX2 DYNC1I1 AACS NIT2 ATF6B FGB THRB ZBTB41 ALB CEBPA CELF3 ANO1 ZNF557 CFHR3 COL11A2 FOLR1 LIPC PLCB2 FCGR2A PRRT1 ELF3 PILRB SLC38A3 XKR4 HOOK1 ADIPOQ EFS DDAH2 RSPH4A CMYA5 MEPCE MYH7B TPM1 LY6G5C ECM1 SLC9A4 SLC44A4 A2ML1 ZNF296 NEU1 BEX5 RASAL1 ABCA7 ATAT1 LDB3 LY6G6C SLPI BRD2 MEFV DENND2D VARS1 GPANK1 DDX39B MESP1 CDSN COL1A2 TCAP IL33 RAC3 COL4A4 CLPTM1 TNNC2 MSH5 CD74 ADORA1 SLC12A5 RTN4RL1 BCAR1 ZNF233 TRIM15 CXCL2 ARHGEF19 CGN C4A HLA-DRA FKBPL SIGLEC9 IKZF5 KLHDC3 CGNL1

Column: 13040_2020_216_MOESM5_ESM.csv--Unnamed_0
Caption: We applied this approach to four disease phenotypes and discovered 147, 47, 103 and 1**5**  Additional file 5
Genes (370): PNMT GBP5 PKP3 MFAP4 TBX21 AIF1 ETV7 CKM NCR3 C4A HMGN4 PSMB9 IKZF1 BEX5 C6orf136 ITPR3 TREH OLFML3 HLA-F PCOLCE CEP43 UBASH3A PPT2 PRRT1 ARHGEF19 KIF2C TRIM39 SNRPC TTC34 CDKN1A CD79A BEX1 SLC16A1 HLA-DQA2 ERG IRF5 CD53 C6orf15 CD6 ADAMTS9 TOP2A H2BC15 RPS26 GPANK1 MMEL1 ASXL3 ORMDL3 SYNGAP1 CSF3R LRIG2 PSORS1C2 FKBPL DCLRE1B RASGRP1 ADAMTS2 MDC1 PUS10 DAXX COL11A2 HAS2 PRRC2A DXO CUTA MEFV RARRES2 RUNDC3A CD3E SLCO1A2 CDHR1 SOX21 DDR1 C4B NPM2 MAPK8IP1 COL6A1 CFI ZSCAN12 POU5F1 PPP1R18 APOM IL2RB ZFP36 GPSM3 C3 NRM IL34 TAP2 PADI2 SASH3 ZC3H10 MMD2 BLTP3A PADI4 TRIM40 FAM167A ST7L EFHD1 NBPF1 HIPK1 UBD GABBR1 HLA-DOA MED1 SACK1F SYT6 BDH1 ANO5 LY6G6F CYP4X1 KIFC1 MGAT3 LY6G6C TLL2 CBL DLGAP5 CFB ALPK3 UQCC2 MICA PKHD1L1 TPM1 GNL1 NELFE HLA-G DDX39B STC1 TYROBP GUCY1A2 PTPRC GALNT15 IER2 C1QA PSORS1C1 HSPA1B PPP1R10 RAPH1 NEU1 TTC9B WDR46 LTB CD19 ADGRL2 ACR RNF5 ABI2 C2 AGPAT1 MECOM NOTCH4 ZGLP1 LRRTM1 RASAL1 IER3 HLA-DPA1 RING1 RGL2 INPP5B TRNP1 GPR63 PTPRZ1 MUC22 JUNB PDGFRA LST1 MUC21 PRXL2B TRIM26 MYH7 AFF3 ATF6B PAPPA CD74 HLA-B FBLN1 PRKG1 ABCF1 EHMT2 RND3 KCNH8 HSPA1L SKIC2 GIMAP4 SLPI TEK PFDN6 TNC TNF ANO1 STMN4 MRPS18B STARD3 ADGRG6 HSD17B8 PPP1R11 PLCB2 STEAP1 MAGI3 CCR6 FLOT1 USHBP1 KCNJ8 CLIC1 PACSIN1 CSF3 TACSTD2 SPI1 ADGRL4 SUOX HLA-DMA TSBP1 LEMD2 MYL2 CD8A BMP7 BLK ZNF311 MT-ND6 FCRL3 PGAP3 RNASET2 UTP11 ROBO4 H4C8 TCF19 BTNL2 AGER PSMB8 OSMR HLA-DMB RSBN1 PTPN22 SLC9A4 MSX1 HLA-DQA1 PGBD1 WHR1 LRRN4 VARS2 TNFAIP3 FOLR1 MELK TRAF1 TRIM31 FCGR3A VPS52 IP6K3 NFKBIL1 DYNC1I1 SFTA2 ZC3H12A COL4A1 SLC44A4 KRT7 NAP1L3 HLA-A HRH1 HLA-DRB1 TUBAL3 ZBTB12 IL6 H4C11 SLC39A7 POLR1H SOX2 BAK1 GSDMB LSP1 LSM2 SORT1 OR2H2 DHX16 DRC5 CD247 CPE MICB MLN PHTF1 SH2D5 BCL6 MSH5 HLA-DQB1 LY6G6D CDC20 FXYD1 HLA-DRA HLA-DRB5 DCN LY6G5C AP4B1 NUSAP1 ATP2A1 IL33 HLA-DQB2 LCP2 CTLA4 PHF1 ZPBP2 LCP1 B3GALT4 RPS18 ABHD16A TIMP1 ZFP57 RDH16 ECM1 BRD2 RNF39 PSMD5 IFIT1 TMEM151B AARS2 VARS1 H2AC15 PBX2 CROCC COG6 ZSCAN16 LYG2 MT1X BAG6 GTF2H4 SYNGR1 CSNK2B ITGAX MAS1L CGNL1 SPRY1 IKZF4 PRR3 CYP21A2 H2AC6 BRSK2 BIN2 TAPBP ZKSCAN4 DDAH2 HLA-DOB CNN1 VWA7 PAM MOG HLA-C TAP1 CCHCR1 ZWINT RNF40 ZBTB9 CDCA5 NKAPL MT-ND5 ZNF184 TNPO3 PPP1R1B TRIM15 PKNOX2 CDSN P2RX5 MCAM TNXB CCNB2 C6orf47 LPAR1 RXRB ZBTB22 LCK MPIG6B ERBB2 CD40 HLA-DPB1 SAMD5

Column: 13040_2020_216_MOESM4_ESM.csv--Unnamed_0
Caption: statistically greater than 1. We applied this approach to four disease phenotypes and discovered 1**4**  Additional file 4
Genes (211): MELK CKM SASH3 NXPE1 MT-ND5 LTB PNKD GPANK1 CDKN1A LSP1 KLHDC8B QRICH1 LY6G6C NFKBIL1 HLA-DQA1 HLA-DPB1 GABARAPL1 SELPLG ZWINT IL33 RASAL1 IFI16 WHR1 PMPCA HLA-DRA UBA7 C1QA SEMA3F SLPI ALOX5 TBXAS1 TNFRSF14 SIT1 DLD C4B GPSM3 CACNA1H IRF8 ALPK3 HSPA1B IKZF1 TMOD1 ETS2 RNF123 IL10 SPTB GPX1 TNF CCNB2 UBASH3A POU5F1 MST1 LCP1 BAG6 OTUD3 SORT1 LCN2 BEX5 APEH ECM2 RTEL1 SATB2 PARK7 MST1R HLA-DMA HLA-DRB1 APOH TMEM89 CARD9 RGS19 CAMKV ZGPAT GSDMB PYGM BCAP29 DXO MMEL1 LCP2 FCGR3A CERS2 CD3E CCT6B CLIC1 NUSAP1 NOTCH4 INAVA INKA1 SACK1F IP6K2 NCR3 KCNH8 PCOLCE CYP21A2 TLR10 GPSM1 COL1A2 CD53 ACBD6 LRRN4 C6orf15 CFI SRRM3 CDCA5 LY6G6F BTNL2 TAP2 HLA-DOA ZBTB12 MPIG6B CD8A C4A IL34 HCK NPPB IL4I1 PKNOX2 TMEM45B NKX2-3 HLA-DRB5 PARVG HLA-DQB2 HLA-DOB KLF5 CD6 HSPA1L C3 ZPBP2 STK33 PPFIA3 GTF2H4 VPS52 MT-ND6 PSORS1C2 PACSIN1 GNL1 SKIC2 TMBIM1 CXCL16 CSNK2B DDX39B LST1 RBM6 DOCK2 FOLR1 LAPTM5 VWA7 CCHCR1 HCLS1 ORMDL3 HLA-DQA2 RELL2 DAG1 C3orf62 LY6G5C TNNT2 DDAH2 BLK DNER FKBPL GALNT15 PIM3 PLA2G2A SLC9A4 TOP2A AGPAT1 CDC20 TYROBP AGER STMN3 MYOM1 PRSS22 BIN2 CALHM6 OVOL1 H2AC6 SFTA2 CD74 APOM ABHD16A TCF19 ITGAX ARFRP1 HLA-DQB1 ANO1 TEK MYH7 DHX16 CATIP BAK1 DLGAP5 NICN1 NPRL2 PKHD1L1 PRRT1 ECM1 NPM2 PGAP3 ARHGEF19 KRT24 PSORS1C1 KIF2C HLA-DMB KCNK1 C2 AMT HLA-DPA1 SLC26A6 AIF1 PRKG1 MYB MYL2
